Paper: PMC6627930
Gene lists read by software from the paper's tables and supplementary files (Rummagene). Names were converted to human gene symbols, whatever the organism studied; row order is not kept.

Column: cancers-11-00759.nxml--Upstream_Regulator
Caption: majority of the inhibited URs are cytokines or molecules involved in the immune response (**Table 5**)  Top 15 inhibited upstream regulators detected in the EBV-high sample by the Ingenuity pathway analysis (ranked by Z-score)TGFB3IL1ATGFB1CSF1IL6CSF2IGFBP2IL4SMAD3YAP1SMARCA4KLF6ELF4TGFB2ATF4
Genes (15): TGFB3 IL4 CSF2 ATF4 TGFB1 SMAD3 IGFBP2 CSF1 TGFB2 IL1A IL6 ELF4 SMARCA4 KLF6 YAP1
